Gene lists read by software from the paper's tables and supplementary files (Rummagene). Names were converted to human gene symbols, whatever the organism studied; row order is not kept.

Genes (196): ACYP1, ANP32B, ASF1B, ASRGL1, ATAD2, ATAD5, AURKB, BARD1, BLM, BRCA1, BRCA2, BTG3, C21orf58, CASP8AP2, CCNE1, CCNE2, CDC45, CDC6, CDCA5, CDK1, CDK4, CDKN2D, CDT1, CENPH, CENPK, CENPM, CENPP, CENPS, CENPU, CENPX, CEP152, CEP78, CHAF1A, CHEK1, CKLF, CKS1B, CLSPN, CMC2, CTNNAL1, DCK, DEK, DHFR, DIAPH3, DNAJC9, DNMT1, DSCC1, DSN1, DTL, DTYMK, DUT, E2F1, E2F2, E2F7, E2F8, ECI1, ESCO2, EZH2, FABP5, FAM111A, FAM111B, FANCA, FANCB, FANCD2, FANCI, FBXO5, FEN1, FKBP5, FUS, GGCT, GINS1, GINS2, GMNN, GNG4, GPR19, H1-1, H1-2, H1-3, H1-4, H1-5, H2AC12, H2AC16, H2AC20, H2AZ1, H2AZ2, H2BC17, H3-3A, H3C2, H4C3, HAT1, HELLS, HMGB1, HMGN2, HNRNPAB, HPRT1, ITGB3BP, KIF11, KIF15, KIF24, KNTC1, KPNB1, LIG1, LMNB1, LRR1, MAD2L1, MCM10, MCM3, MCM4, MCM5, MCM6, MCM7, MCM8, MCUB, MELK, MGME1, MKI67, MMS22L, MND1, MNS1, MSH2, MTHFD2, MYBL1, MYBL2, NASP, NCAPD2, NCAPD3, NCAPG, NCAPG2, NCAPH2, NEMP1, NUSAP1, ORC6, OXCT1, PA2G4, PCLAF, PCNA, PKMYT1, POLD3, POLQ, PRIM1, PRKDC, PSIP1, PSMC3IP, PTMA, RAD51, RAD51AP1, RAD51C, RAD54L, RANBP1, RBBP4, RBBP8, RBL1, RECQL4, REEP1, RFC2, RFC3, RFC4, RMI2, RPA3, RRM1, RRM2, RTKN2, SAC3D1, SET, SHCBP1, SIVA1, SKA3, SLBP, SLC20A1, SLFN13, SMC1A, SMC2, SMC3, SMC4, SNRPD1, SNRPG, SPC25, STIL, STMN1, SUMO2, SUPT16H, TCF19, TFDP1, TIMELESS, TK1, TUBA1B, TUBB, TYMS, UBE2T, UHRF1, USP1, WDR76, XRCC2, ZGRF1, ZNF367, ZWILCH, ZWINT
Column: 13046_2026_3668_MOESM1_ESM.xlsx-SData_1-Unnamed_19

Genes (198): ADIRF, AGR3, ANXA10, ANXA2, APRT, ARPC3, ATP5F1D, ATP5MC2, ATP5MC3, ATP5MF, ATP5MK, ATP5PO, B2M, BIK, BLVRB, BST2, BTF3, CALML4, CAPG, CBR1, CD63, CD9, CFL1, CHCHD10, CIB1, CISD3, CLDN4, CLIC1, CLTB, COX4I1, COX5A, COX5B, COX6A1, COX6B1, COX7C, COXFA4, CRIP1, CRIP2, CSNK2B, CST3, CSTB, CUTA, CYBA, CYSTM1, DAD1, DBI, EDF1, EEF1B2, EEF1D, EIF1, EIF4EBP1, ELOB, ELOC, EMC4, ETHE1, FAU, FTH1, FXYD3, FXYD5, GAPDH, GPX2, GPX4, GSTK1, GSTP1, HIGD1A, HIGD2A, HINT1, HSD17B2, HSPB1, HSPE1, ID1, IFI27, KRT18, KRT19, KRT7, KRT8, KRTCAP2, KRTCAP3, LAMTOR4, LGALS3, LGALS4, LY6E, MDK, MGST2, MGST3, MIF, MMP28, MRPL12, MYDGF, MYL12B, MYL6, NACA, NDUFA11, NDUFA12, NDUFA13, NDUFB11, NDUFB9, NDUFC2, NDUFS7, NHP2, NME2, OCIAD2, PDZK1IP1, PFN1, PHLDA2, PLAC8, POLD4, PPIA, PPP1R14B, PRDX1, PRDX5, PRSS3, PSCA, PSMB3, PSME2, RAB25, RACK1, RHOC, RNASE1, RPL10, RPL10A, RPL11, RPL12, RPL13, RPL14, RPL18, RPL18A, RPL19, RPL24, RPL28, RPL29, RPL30, RPL32, RPL34, RPL35, RPL36, RPL36A, RPL36AL, RPL39, RPL41, RPL5, RPL7A, RPL8, RPLP1, RPS12, RPS13, RPS14, RPS15, RPS15A, RPS19, RPS23, RPS24, RPS25, RPS26, RPS27A, RPS27L, RPS3, RPS3A, RPS4X, RPS5, RPS6, RPS7, RPS9, RPSA, RRAS, S100A10, S100A11, S100A13, S100A4, S100A6, S100P, SELENOW, SERF2, SH3BGRL3, SLC25A3, SLPI, SOD1, SPCS1, SPINK1, SRI, TAGLN2, TECR, TFF2, TIMP1, TMEM205, TMEM238, TRMT112, TSPAN1, TSPAN8, TSPO, TST, UQCR11, UQCRH, UQCRQ, VAMP8, VSIG2, WDR83OS, ZNHIT1
Column: 13046_2026_3668_MOESM1_ESM.xlsx-SData_1-Unnamed_20

Genes (199): AGR2, AGR3, ARPC3, ATP5F1C, ATP5IF1, ATP5MC2, ATP5MC3, ATP5MG, ATP5PD, ATP5PF, ATP5PO, ATP6V0E1, B2M, BEX3, BLVRB, BTF3, CD63, CD81, CHCHD2, CISD1, CLIC1, CNIH4, COX4I1, COX5A, COX5B, COX6A1, COX6B1, COX7B, COX7C, COXFA4, CRIP1, CRIP2, CST3, CUTA, CYB5A, CYBA, CYSTM1, DAD1, DBI, DEFB1, DYNLL1, DYNLRB1, ECH1, EEF1B2, EEF1D, EIF1, EIF3K, ELOB, ELOC, FAU, FTH1, FTL, GABARAP, GADD45GIP1, GAPDH, GNG5, GPX2, GSTK1, GSTM3, GSTP1, HIGD2A, HINT1, HMGN3, HSPB1, HSPE1, IFI27, IFITM3, KRT18, KRT19, KRT8, KRTCAP2, KRTCAP3, LAMTOR2, LGALS3, LGALS4, LY6E, MGST1, MGST3, MIF, MMP7, MRPL51, MT1E, MYL12A, MYL12B, MYL6, NACA, NDUFA6, NDUFAB1, NDUFB10, NDUFB11, NDUFB2, NDUFB7, NDUFC2, NDUFS5, NDUFS7, NDUFS8, NENF, NHP2, NME2, NOP10, NQO1, OST4, PCBD1, PDZK1IP1, PFDN5, PFN1, PNKD, POLR2L, PPIA, PRDX1, PRDX4, PRDX5, PSMB3, PSME1, RABAC1, RACK1, RAMP1, RNASE1, RPL10, RPL10A, RPL11, RPL12, RPL13, RPL14, RPL17, RPL18, RPL18A, RPL19, RPL22, RPL26, RPL28, RPL29, RPL30, RPL32, RPL34, RPL35, RPL35A, RPL36AL, RPL39, RPL41, RPL5, RPL6, RPL7A, RPL8, RPLP1, RPS12, RPS13, RPS14, RPS15, RPS15A, RPS18, RPS19, RPS2, RPS23, RPS24, RPS25, RPS26, RPS27A, RPS28, RPS3, RPS3A, RPS4X, RPS5, RPS6, RPS7, RPS8, RPS9, S100A10, S100A11, S100A6, SELENOW, SERF2, SF3B6, SLPI, SNRPD2, SNU13, SOD1, SPCS1, SPINK1, SRI, SRP14, SSR4, SUB1, TAGLN2, TECR, TIMP1, TMEM176B, TMEM205, TMEM258, TMSB10, TRMT112, TSPAN8, TSPO, UBB, UQCR10, UQCRH, UQCRQ, WDR83OS, ZNHIT1
Column: 13046_2026_3668_MOESM1_ESM.xlsx-SData_1-Unnamed_21

Genes (199): AGR2, AGR3, ALDH3A1, ANXA2, ARPC3, ATP5F1B, ATP5F1C, ATP5F1D, ATP5IF1, ATP5MC1, ATP5MC2, ATP5MC3, ATP5MG, ATP5MJ, ATP5MK, ATP5PD, ATP5PO, BCAP31, BLVRB, BTF3, C1QBP, CA2, CD63, CD9, CHCHD10, CHCHD2, CHMP2A, CIB1, CISD3, CLIC1, COPE, COX4I1, COX5A, COX5B, COX6A1, COX6B1, COX6C, COX7A2, COX7B, COX7C, COX8A, COXFA4, CSNK2B, CST3, CSTB, CUTA, CYBA, CYC1, CYSTM1, DAD1, DBI, DCXR, DDT, DNPH1, ECH1, EEF1B2, EEF1D, EIF3K, ELOB, FABP5, FAM162A, FAU, FTH1, GAPDH, GPX2, GSTK1, GSTP1, HINT1, HSPE1, KRT19, KRT8, KRTCAP2, KRTCAP3, LDHB, LGALS3, LY6E, MDH2, MGST1, MGST3, MIEN1, MIF, MPST, MRPL12, MRPL22, MRPS7, MYL12B, MYL6, NAA10, NACA, NANS, NDUFA1, NDUFA12, NDUFA13, NDUFA9, NDUFAB1, NDUFB11, NDUFB2, NDUFB3, NDUFB4, NDUFB7, NDUFB8, NDUFB9, NDUFC2, NDUFS8, NHP2, NME2, NQO1, PFN1, PHB1, PHB2, PHPT1, PLA2G10, PPIA, PPIB, PRDX1, PRDX2, PRDX4, PRDX5, PRDX6, PSMB3, PSME2, RABAC1, RACK1, RAMP1, RNF181, RPL10, RPL10A, RPL11, RPL12, RPL13, RPL17, RPL18, RPL18A, RPL19, RPL22, RPL24, RPL26, RPL27, RPL28, RPL29, RPL3, RPL30, RPL32, RPL35, RPL35A, RPL41, RPL5, RPL6, RPL7A, RPL8, RPLP1, RPS12, RPS13, RPS14, RPS15, RPS15A, RPS18, RPS19, RPS2, RPS21, RPS23, RPS24, RPS25, RPS26, RPS27A, RPS28, RPS3, RPS4X, RPS5, RPS7, RPS9, RPSA, S100A10, S100A11, SEC61B, SEC61G, SLC25A3, SLC25A5, SLC25A6, SLPI, SNRPD2, SNU13, SSR2, SSR4, TALDO1, TESC, TMEM205, TPI1, TSPAN8, TSPO, TST, TXN, UBB, UQCR10, UQCRB, UQCRFS1, UQCRH, UQCRQ, YIF1A
Column: 13046_2026_3668_MOESM1_ESM.xlsx-SData_1-Unnamed_22

Genes (197): APRT, ARPC3, ATP5F1E, ATP5MC2, ATP5MC3, ATP5MF, ATP5MK, BBLN, BST2, C12orf75, CAVIN3, CCK, CD63, CDKN2A, CFL1, CHCHD2, CIAO2B, CIB1, CKLF, CLDN7, CNIH4, COX4I1, COX5A, COX6A1, COX7B, COXFA4, CRB3, CYBA, CYSTM1, DAD1, DBI, DDT, DYNLL1, EEF1B2, EIF1, EIF4EBP1, FDPS, FOXD4, FTH1, FTL, FXYD5, GAPDH, GCNT3, GPX2, GPX4, GSTP1, GUK1, H2AZ1, H3-3A, HSBP1, HSPE1, IGFBP6, KLK8, KRT18, KRT19, KRT7, KRT8, LAPTM4A, LCN2, LGALS4, LSM3, LSM7, MAP1LC3B, MGST1, MGST3, MIF, MMP7, MPG, MRPL51, MYDGF, MYL12A, MYL12B, MYL6, MZT2A, NACA, NDUFA12, NDUFA13, NDUFA6, NDUFB7, NDUFB9, NDUFC2, NDUFS5, NDUFV2, NME2, NOP10, OCIAD2, OSTC, PDZK1IP1, PFDN2, PFN1, PHLDA2, POLD4, PPIA, PRDX1, PRDX2, PRDX4, PRDX5, PRSS1, PSMB1, PSMB3, PSME2, RAB5IF, RACK1, RANBP1, RPL10, RPL10A, RPL11, RPL12, RPL13, RPL14, RPL15, RPL17, RPL18, RPL18A, RPL21, RPL23A, RPL24, RPL26, RPL27, RPL28, RPL29, RPL3, RPL30, RPL32, RPL34, RPL35, RPL35A, RPL36, RPL36A, RPL37, RPL39, RPL41, RPL5, RPL6, RPL7A, RPL8, RPL9, RPLP1, RPS12, RPS13, RPS15, RPS15A, RPS18, RPS19, RPS2, RPS21, RPS24, RPS25, RPS26, RPS27, RPS27A, RPS27L, RPS28, RPS3, RPS3A, RPS4X, RPS5, RPS6, RPS7, RPS8, RPS9, RPSA, S100A10, S100A11, S100A14, S100A16, S100A6, SERF2, SH3BGRL3, SLC25A5, SLC39A4, SLPI, SNRPE, SNRPG, SPCS1, SPINK1, SPINT2, SRI, SSR2, SSR4, SUB1, SUMO1, TAGLN, TIMM17B, TMEM14C, TMEM176A, TMSB10, TNFRSF6B, TOMM5, TPM2, TPT1, TSPAN8, TSPO, TXN, UFC1, WDR83OS, WFDC2
Column: 13046_2026_3668_MOESM1_ESM.xlsx-SData_1-Unnamed_23

Genes (199): AGR2, AGR3, APRT, AQP5, ARL3, ARPC3, ATP5F1C, ATP5F1E, ATP5IF1, ATP5MC2, ATP5MC3, ATP5MF, ATP5MG, ATP5MJ, ATP5PF, BEX3, BTF3, C12orf75, CALM1, CAPS, CD63, CETN2, CFAP126, CFAP144, CFAP95, CFL1, CHMP2A, CIMAP3, CIMIP1, COX14, COX4I1, COX5B, COX6A1, COX6B1, COX6C, COX7A2, COX7B, COX7C, COXFA4, CRIP1, CYBA, DAD1, DBI, DPM3, DYNLT2B, ECHS1, EEF1B2, EIF3K, ELOB, ETFB, FAU, FTL, GABARAPL2, GAPDH, GSTK1, GSTP1, H3-3A, HINT1, HMGN3, HSBP1, HSPE1, IFT22, KIF9, KRT18, KRT19, KRT8, LAMTOR5, LCN2, LXN, LY6E, MGST3, MICOS10, MIF, MORN2, MORN5, MRPL20, MRPL36, MRPS24, MT1E, MYL12B, MYL6, MZT2B, NACA, NDUFA1, NDUFA12, NDUFA13, NDUFB10, NDUFB11, NDUFB2, NDUFB3, NDUFB8, NDUFC1, NDUFC2, NDUFS5, NEDD8, NME2, NNMT, NOP10, NPM1, NQO1, NUDC, OAZ1, OST4, PARK7, PCBD1, PFDN5, PFN1, POLR2I, POLR2L, PPIA, PPIB, PRDX1, PRDX5, PRDX6, PSENEN, PSMA2, PSMB5, PSME1, RABAC1, RACK1, RBX1, RPL10, RPL10A, RPL11, RPL12, RPL13, RPL14, RPL15, RPL17, RPL18, RPL18A, RPL19, RPL22, RPL23A, RPL24, RPL27, RPL28, RPL29, RPL3, RPL30, RPL32, RPL35A, RPL36AL, RPL39, RPL41, RPL5, RPL6, RPL8, RPLP0, RPLP1, RPS12, RPS13, RPS14, RPS15A, RPS16, RPS19, RPS2, RPS21, RPS23, RPS24, RPS25, RPS26, RPS27, RPS27A, RPS27L, RPS3, RPS3A, RPS4X, RPS4Y1, RPS5, RPS7, RPS8, RPS9, RPSA, S100A11, SELENOW, SEM1, SERF2, SKP1, SNRPD2, SOD1, SPCS1, SPMIP6, SRI, SRP14, SSB, SUB1, TBCA, TMA7, TPPP3, TRMT112, TSPO, TXN, UBB, UQCR10, UQCRB, UQCRH, UQCRQ, WFDC2
Column: 13046_2026_3668_MOESM1_ESM.xlsx-SData_1-Unnamed_24

Genes (199): ADIRF, ANXA10, ANXA2, AQP5, ARPC3, ATP5F1D, ATP5IF1, ATP5MC2, ATP5MC3, ATP5MF, ATP5PD, ATP5PO, BTF3, C12orf57, CD63, CD9, CHCHD10, CHCHD2, CISD1, CLIC1, COMMD6, COPE, COX4I1, COX5A, COX5B, COX6A1, COX6B1, COX6C, COXFA4, CSNK2B, CYB5A, CYBA, CYC1, CYSTM1, DAD1, DCTPP1, DEGS2, ECH1, EEF1A1, EEF1B2, EEF1D, EIF3K, ELOB, ETHE1, FAU, FCGRT, FXYD3, FXYD5, GAPDH, GDF15, GPX2, GSTP1, HIGD2A, HINT1, HSPB1, HSPE1, IER3, IFI27, KRT18, KRT8, KRTCAP2, KRTCAP3, LCN2, LGALS4, LY6E, LYZ, MARCKSL1, MDH2, METTL26, MGST1, MGST3, MIA, MICOS13, MIF, MRPL12, MRPL22, MRPL4, MRPL43, MYDGF, MYL12A, MYL12B, NACA, NDUFA11, NDUFA12, NDUFA13, NDUFA6, NDUFAB1, NDUFAF8, NDUFB11, NDUFB2, NDUFB9, NDUFC2, NDUFS7, NDUFV2, NENF, NME1, NME2, NPM1, NR0B2, OCIAD2, OXA1L, PCBD1, PFN1, PHB1, PHPT1, PLPP2, PPIA, PRDX1, PRDX2, PRDX4, PRDX6, PSMA2, PSMB3, PSMB5, RAB25, RACK1, RAN, RPL10, RPL10A, RPL11, RPL12, RPL13, RPL14, RPL17, RPL18, RPL18A, RPL19, RPL24, RPL26, RPL28, RPL29, RPL3, RPL30, RPL32, RPL34, RPL35, RPL35A, RPL36, RPL36A, RPL39, RPL4, RPL41, RPL5, RPL6, RPL7A, RPL8, RPLP1, RPS12, RPS13, RPS14, RPS15, RPS15A, RPS18, RPS19, RPS2, RPS21, RPS23, RPS24, RPS25, RPS26, RPS27A, RPS27L, RPS28, RPS3, RPS3A, RPS4X, RPS4Y1, RPS5, RPS6, RPS7, RPS8, RPS9, RPSA, S100A11, S100A4, S100A6, SERF2, SH3BGRL3, SLC25A5, SLC25A6, SNRPD2, SOD1, SPCS1, SSR4, STOML2, TECR, TESC, TFF2, TFF3, TIMP1, TMEM147, TMEM205, TRAPPC6A, TRMT112, TSPAN8, TST, UQCR10, UQCRH, UQCRQ
Column: 13046_2026_3668_MOESM1_ESM.xlsx-SData_1-Unnamed_25

Genes (199): AKR1C3, ANTKMT, ANXA10, ANXA2, APRT, ARPC3, ATP5F1B, ATP5F1C, ATP5F1D, ATP5MC1, ATP5MC2, ATP5MC3, ATP5MJ, ATP5PD, ATP5PO, ATRAID, BCAP31, BTF3, C1QBP, CA2, CD9, CFL1, CHCHD10, CHCHD2, CLIC1, COX4I1, COX5A, COX5B, COX6A1, COX6C, CSNK2B, CUTA, CYB5A, CYBA, CYC1, CYSTM1, EEF1A1, EEF1B2, EEF1D, EEF1G, EIF3F, EIF3H, EIF3K, EIF3M, EIF6, ERP29, ESD, ETFB, ETHE1, EXOSC4, EXOSC5, FABP5, FAU, FTL, FXYD5, GADD45GIP1, GAPDH, GPX2, GSTK1, GSTP1, HINT1, HINT2, HSD17B2, HSPE1, IMPDH2, KRT18, KRT19, KRT7, KRT8, KRTCAP3, LDHB, LGALS3, LGALS4, LY6E, LYZ, MDH2, MGST1, MIF, MRPL12, MRPL15, MRPL17, MRPS26, MYDGF, MYL12B, NACA, NDUFA13, NDUFB11, NDUFB6, NDUFB9, NDUFC2, NDUFS3, NDUFS8, NHP2, NME1, NME2, NPM1, OCIAD2, PARK7, PFN1, PHB1, POMP, PPA1, PPIA, PPIB, PRDX1, PRDX2, PRDX4, PRMT1, PSMB1, PSMB3, PSMB6, PSME2, RACK1, RBIS, REEP5, REG4, RNASE1, RPL10, RPL10A, RPL11, RPL12, RPL13, RPL14, RPL15, RPL17, RPL18, RPL18A, RPL19, RPL21, RPL22, RPL23A, RPL24, RPL26, RPL27, RPL28, RPL29, RPL3, RPL30, RPL32, RPL34, RPL35, RPL35A, RPL36, RPL36A, RPL39, RPL41, RPL5, RPL6, RPL7, RPL7A, RPL8, RPL9, RPLP1, RPS10, RPS12, RPS13, RPS14, RPS15, RPS15A, RPS18, RPS19, RPS2, RPS21, RPS23, RPS24, RPS25, RPS26, RPS27A, RPS3, RPS3A, RPS4X, RPS5, RPS6, RPS7, RPS8, RPS9, RPSA, S100A6, SF3B6, SLC25A3, SLC25A5, SNF8, SNRPB, SPCS1, SRI, SSBP1, SSR4, STOML2, TALDO1, TECR, TESC, TFF2, TIMM10, TKT, TOMM5, TSPAN8, UQCR10, UQCRH, UQCRQ
Column: 13046_2026_3668_MOESM1_ESM.xlsx-SData_1-Unnamed_26

Genes (199): ADISSP, AGR3, AQP5, ARL2, ARPC3, ATP5F1B, ATP5F1C, ATP5F1D, ATP5F1E, ATP5MC2, ATP5MC3, ATP5MG, ATP5PD, ATP5PF, ATP5PO, BANF1, BTF3, CD59, CD74, CD81, CHID1, CIAO2B, CMTM7, COMMD6, COX4I1, COX5A, COX5B, COX6A1, COX6B1, CSNK2B, CUTA, CYB5A, CYBA, CYC1, DCXR, DNPH1, ECH1, EEF1A1, EEF1B2, EEF1D, EEF1G, EIF3F, EIF3G, EIF3H, EIF3K, ELOB, EMC4, ESD, EXOSC4, FAU, FKBP1A, FXYD5, GAPDH, GPX2, GSTP1, HIGD2A, HINT1, HINT2, HMGN3, HSPE1, KRT18, KRTCAP2, LDHB, LGALS4, LSM2, LSM7, LY6E, MAP2K2, MDH1, MDH2, METTL26, MIF, MRPL12, MT1E, MTHFS, MYL12B, MZT2A, MZT2B, NACA, NDUFA12, NDUFAF4, NDUFB10, NDUFB11, NDUFB7, NDUFB9, NDUFC2, NDUFS3, NENF, NHP2, NME1, NME2, PCBD1, PDCD5, PFDN5, PFN1, PHB1, PHB2, POLR2I, PPIA, PRDX1, PRDX4, PRDX5, PRDX6, PSMA6, PSMB3, PSMB5, PSME2, PTRHD1, RACK1, RAN, REG1A, RNF181, RPL10, RPL10A, RPL11, RPL12, RPL13, RPL14, RPL15, RPL17, RPL18, RPL18A, RPL19, RPL22, RPL23A, RPL24, RPL26, RPL27, RPL28, RPL29, RPL3, RPL30, RPL32, RPL34, RPL35, RPL35A, RPL36, RPL36A, RPL37, RPL39, RPL4, RPL41, RPL5, RPL6, RPL7A, RPL8, RPL9, RPLP1, RPS12, RPS13, RPS14, RPS15, RPS15A, RPS18, RPS19, RPS2, RPS21, RPS23, RPS24, RPS25, RPS26, RPS27, RPS27A, RPS28, RPS3, RPS3A, RPS4X, RPS5, RPS6, RPS7, RPS8, RPS9, RPSA, S100A10, SAP18, SF3B6, SLC25A3, SNRPC, SNRPD2, SOD1, SPCS1, SSBP1, TBCB, TECR, TESC, TIMM13, TIMM17B, TMEM147, TMEM205, TRAPPC6A, TRMT112, TSPAN8, TUFM, UBA52, UBB, UQCRH, UQCRQ, UXT, WDR83OS
Column: 13046_2026_3668_MOESM1_ESM.xlsx-SData_1-Unnamed_27

Genes (196): ADIRF, AGR2, ANG, APRT, ATF7IP2, ATP5F1B, ATP5PO, B2M, BBLN, BCAP31, BPIFB1, C12orf57, C19orf33, C1orf122, CDC42EP5, CLDN4, CNPY2, COA4, COMMD6, COX4I1, COX5A, COX5B, COX6B1, COXFA4, CSNK2B, CST3, CUTA, CYBA, CYSTM1, DNAJC4, EBPL, ECH1, EEF1A1, EEF1B2, EEF1D, EEF1G, EIF3D, EIF3F, EIF3H, EIF3K, EIF4EBP1, ESD, ETHE1, FAU, FIS1, FTH1, FTL, FXYD5, GABARAP, GAPDH, GFUS, GPX2, GSTK1, GSTP1, GUK1, HIGD2A, HINT1, HLA-B, HLA-C, IER3, KCNN4, LCN2, LDHB, LY6E, LYZ, MARCKSL1, MDH2, MDK, METRN, MGST1, MMP28, MPST, MYDGF, NACA, NDUFA13, NDUFB11, NDUFB7, NDUFS7, NENF, NHP2, NME2, NPM1, NQO1, NUDT2, OSTC, PCBD1, PFN1, PHPT1, PPIA, PPIB, PPP1R14B, PRDX1, PRDX5, PRSS1, PRSS2, PRSS3, PSMA2, PSMB1, PSMD8, PYCR1, RABAC1, RACK1, REG1A, RNASET2, RNF7, RPL10, RPL10A, RPL11, RPL12, RPL13, RPL14, RPL15, RPL17, RPL18, RPL18A, RPL19, RPL21, RPL22, RPL23A, RPL24, RPL26, RPL27, RPL28, RPL29, RPL3, RPL30, RPL32, RPL34, RPL35, RPL35A, RPL36, RPL36A, RPL37, RPL39, RPL4, RPL41, RPL5, RPL6, RPL7, RPL7A, RPL8, RPL9, RPLP0, RPLP1, RPS10, RPS12, RPS13, RPS14, RPS15, RPS15A, RPS16, RPS18, RPS19, RPS2, RPS21, RPS24, RPS25, RPS27, RPS27A, RPS28, RPS3, RPS3A, RPS4X, RPS5, RPS6, RPS7, RPS8, RPS9, RPSA, S100A14, SEC61B, SEC61G, SERF2, SLC25A6, SLPI, SOD1, SPINK1, SRM, SSR4, STARD10, TALDO1, TESC, TIMM13, TMEM219, TMEM238, TOMM5, TPT1, TRAPPC6A, TSPAN8, TSPO, TST, UBA52, UQCR10, UQCRH, UXT, YIF1A
Column: 13046_2026_3668_MOESM1_ESM.xlsx-SData_1-Unnamed_28

Genes (193): AGR2, ANKRD40CL, ANTKMT, ANXA4, APEX1, ATP5F1C, ATP5F1D, ATP5MC1, ATP5MC2, ATP5MC3, ATP5PO, BLOC1S1, BLVRB, BTF3, C1QBP, CALML4, CAPG, CCNB1IP1, CDC42EP5, CFL1, CHCHD10, CISD3, CLIC1, COA4, COMMD6, COMT, COMTD1, COX5A, COX6A1, COX6B1, COXFA4, CSNK2B, CUTA, CYC1, CYSTM1, DNPH1, EBPL, ECI1, EDF1, EEF1A1, EEF1B2, EEF1G, EIF3K, EIF4A1, ESD, ETFB, ETHE1, F12, FABP1, FAU, FCGRT, FKBP11, FTL, FXYD5, GAPDH, GGCT, GPX2, GSTK1, GSTO1, GSTP1, HINT1, HSD17B2, IFI27, IFI35, IGFBP2, IL18, KRT18, KRT8, LGALS3, LGALS4, LY6E, MACROD1, MARCKSL1, MGST2, MIF, MMP28, MPST, MRPL12, MRPL32, MRPL57, MRPS24, NACA, NANS, NDUFB10, NDUFB11, NDUFB7, NDUFB8, NDUFC2, NDUFS8, NHP2, NME2, NPM1, NT5C, NUDT8, PCBD1, PCK1, PDCD5, PFN1, PGLS, PHB1, PHGR1, PIGP, PKDCC, POLD4, POLR1D, PPIA, PPP1R1B, PRR15L, PSMB3, PSMB5, PSME2, PYCARD, RAB25, RACK1, RAN, REG4, RNASEH2C, RPL10, RPL10A, RPL11, RPL12, RPL13, RPL14, RPL17, RPL18, RPL18A, RPL19, RPL23A, RPL26, RPL27, RPL28, RPL29, RPL3, RPL30, RPL32, RPL34, RPL35, RPL35A, RPL36A, RPL39, RPL41, RPL5, RPL6, RPL7A, RPL8, RPL9, RPLP1, RPS12, RPS13, RPS14, RPS15, RPS15A, RPS18, RPS19, RPS2, RPS23, RPS24, RPS25, RPS26, RPS27A, RPS3, RPS3A, RPS4X, RPS5, RPS6, RPS7, RPS8, RPS9, RPSA, RTRAF, S100A10, S100A14, SERPINB1, SLC25A3, SLC25A5, SLC25A6, SLC39A4, SMIM3, SNRPD2, SOD1, TFF1, TFF3, TM4SF5, TMBIM4, TMEM141, TMEM176A, TMEM238, TMEM256, TRAPPC6A, TSPAN8, TST, UQCRFS1, YIF1A
Column: 13046_2026_3668_MOESM1_ESM.xlsx-SData_1-Unnamed_29

Genes (198): ACOT13, ACY1, AGR2, ANXA10, APOE, AQP5, ARPC3, ATP5F1B, ATP5F1C, ATP5IF1, ATP5MC3, ATP5MG, ATP5PD, ATP5PO, ATRAID, BBLN, BEX3, BLVRB, BTBD16, CFL1, CHCHD10, CHCHD2, CHID1, CKLF, CLIC1, COA4, COMT, COX14, COX5A, COXFA4, CSNK2B, CYB5A, CYBA, CYC1, CYCS, DDIT4, DEFB1, DNPH1, ECI1, EEF1B2, EEF1G, EIF3K, EIF4EBP1, ERH, ETHE1, FABP5, FAM3B, FAU, FKBP11, FXYD3, GPX2, GSTK1, GSTM3, GSTP1, HACD1, HIGD1A, HIKESHI, HSPE1, ID1, IFI27, IFI35, IFT43, IMP4, KRT18, KRT19, KRT7, KRTCAP2, LDHB, LGALS3, LXN, LY6E, MARCKSL1, MDH2, MDK, MGST1, MMP28, MRPL12, MRPL48, MRPS15, MSRB2, MT-CO2, MUC5AC, MYDGF, MYL12B, MYL6B, NACA, NANS, NDUFA11, NDUFA13, NDUFAF3, NDUFB10, NDUFB2, NDUFB8, NDUFB9, NDUFC2, NDUFS6, NDUFS8, NHP2, NME2, NQO1, NUDT22, OXA1L, PCBD1, PDHB, PFN1, PHGDH, PPARG, PPIA, PPP1R1B, PRDX1, PRDX2, PRDX5, PRMT1, PSCA, PSMA2, PSMA6, PSMB1, PSMB3, PSMB5, PSMC4, PSME1, PSME2, RACK1, RARRES1, REX1BD, RNF181, RPL10, RPL10A, RPL11, RPL12, RPL13, RPL14, RPL15, RPL17, RPL18, RPL18A, RPL19, RPL27, RPL28, RPL29, RPL3, RPL32, RPL35A, RPL41, RPL5, RPL7A, RPL8, RPL9, RPS12, RPS13, RPS14, RPS18, RPS19, RPS2, RPS23, RPS24, RPS25, RPS26, RPS27A, RPS3, RPS3A, RPS4X, RPS5, RPS6, RPS7, RPS8, RPS9, RPSA, S100A11, S100A4, SDF2L1, SF3B6, SLC25A5, SLC25A6, SLC3A2, SLPI, SNRPD1, SNU13, SOD1, SPCS1, SRI, SSR2, SSR3, STARD10, TALDO1, TFF1, TFF2, THOC7, TKT, TMBIM4, TMEM147, TMEM175, TMEM205, TRAPPC6A, UPK3A, VSIG2, WDR18, YIF1A
Column: 13046_2026_3668_MOESM1_ESM.xlsx-SData_1-Unnamed_30

Genes (194): APEX1, APOE, AQP3, AQP5, ARL2, ARL4D, ATF7IP2, ATP5F1B, ATP5F1C, ATP5F1D, ATP5F1E, ATP5IF1, ATP5MC2, ATP5MC3, BPIFB1, BSG, BTBD16, BTF3, CAPS, CD164L2, CD320, CD63, CD9, CHCHD2, CHCHD5, CIMAP1B, CIMAP3, CIMIP1, CISD1, CLU, CMTM7, CNPY2, COX4I1, COX5A, COX5B, COXFA4, CPVL, CSNK2B, CST3, CUTA, CXCL14, CYB5A, DCXR, DDOST, DMKN, DNALI1, DNPH1, DYNLT2B, ECI1, EEF1A1, EIF3I, EIF3K, ETHE1, FAM229B, FAU, FBXO2, FCGRT, FXYD3, FXYD5, GAPDH, GCHFR, GSTO2, GSTP1, HINT1, HLA-A, HMGN3, HSBP1, KLK6, KRT18, KRTCAP2, LCN2, LDHB, LGALS3BP, LSM2, LY6E, LYZ, MIA, MICOS10, MICOS13, MRPS24, MYL12B, MYL6, MZT2B, NACA, NDUFA11, NDUFA3, NDUFB8, NDUFC2, NDUFS5, NICOL1, NPM1, NQO1, NR0B2, NUPR2, PARK7, PCBD1, PCSK1N, PFDN5, PFN1, PGC, PLEKHB1, PLTP, PPA1, PPIA, PPIB, PQBP1, PRDX1, PRDX2, PRDX5, PRSS21, PSCA, PSMB1, PSMB2, RABAC1, RACK1, RNASE1, ROMO1, RPL10, RPL10A, RPL11, RPL12, RPL13, RPL17, RPL18, RPL18A, RPL19, RPL22, RPL26, RPL28, RPL3, RPL30, RPL32, RPL34, RPL35, RPL36, RPL36A, RPL41, RPL5, RPL6, RPL7A, RPL8, RPL9, RPLP1, RPS12, RPS13, RPS14, RPS15, RPS15A, RPS18, RPS19, RPS2, RPS21, RPS23, RPS24, RPS25, RPS26, RPS27A, RPS28, RPS3, RPS3A, RPS4X, RPS5, RPS6, RPS7, RPS8, RPS9, SERPINA1, SERPINA3, SERPINF1, SLC25A6, SLPI, SMIM26, SNCG, SNRPD2, SOD1, SSR4, TACSTD2, TECR, TESC, TIMP1, TMEM238, TMEM256, TPI1, TRMT112, TRNP1, TSEN34, TSPAN1, TUBA1A, UBB, UQCC2, UQCRB, UQCRH, WDR83OS, WFDC2
Column: 13046_2026_3668_MOESM1_ESM.xlsx-SData_1-Unnamed_31

Genes (191): ADH1C, APIP, APRT, AQP5, ATP1B1, ATP5MC2, BCAT1, BPIFB1, BTF3, CA2, CCND2, CDCA7, CEBPD, CEMIP, CFAP68, CHAC2, CHCHD10, CLDN18, CLRN3, COX4I1, COX7C, CP, CSTA, CT83, CTSC, CXCR4, DMBT1, DNAJC12, DZIP1L, EEF1A1, EEF1B2, EEF1D, EEF1G, EIF3E, EIF3H, FAM162A, FAU, FBL, FOSL1, FTL, GADD45GIP1, GAPDH, GSTA1, HSPD1, IFITM2, IGFBP3, ITM2A, KCNE3, KLF2, LDHB, LGR4, LYZ, MECOM, MGST2, MRPL15, MRPL3, MSMB, MT-ATP6, MT-CO2, MT-CYB, MT-ND4, MUC5AC, MUC5B, NACA, NAP1L1, NDUFB5, NME1, NME2, NPM1, NQO1, NR4A1, NRARP, NTS, ODAM, OLFM4, PABPC1, PDE3A, PGC, PGLS, PHB2, POU2AF2, PPA1, RACK1, RARRES1, RPL10, RPL10A, RPL11, RPL12, RPL13, RPL13A, RPL14, RPL15, RPL17, RPL18, RPL18A, RPL19, RPL21, RPL22, RPL22L1, RPL23, RPL23A, RPL24, RPL26, RPL27, RPL27A, RPL28, RPL29, RPL3, RPL30, RPL31, RPL32, RPL34, RPL35, RPL35A, RPL36, RPL36A, RPL37, RPL37A, RPL38, RPL39, RPL4, RPL41, RPL5, RPL6, RPL7, RPL7A, RPL8, RPL9, RPLP0, RPLP1, RPLP2, RPS10, RPS11, RPS12, RPS13, RPS14, RPS15, RPS15A, RPS16, RPS17, RPS18, RPS19, RPS2, RPS20, RPS21, RPS23, RPS24, RPS25, RPS27, RPS27A, RPS28, RPS29, RPS3, RPS3A, RPS4X, RPS4Y1, RPS5, RPS6, RPS7, RPS8, RPS9, RPSA, RSL1D1, S100A14, S100P, SAT1, SERPINA1, SERPINA3, SLC12A2, SLC25A6, SLC4A4, SLC6A14, SLC7A11, SLCO1B3, SNCA, SNRPD2, SPINK5, SRI, SSR3, TC2N, TCIM, TESC, TIMP3, TMC5, TPM2, TPT1, TSPAN8, UBA52, UQCRB, UQCRH, YBX1
Column: 13046_2026_3668_MOESM1_ESM.xlsx-SData_1-Unnamed_32

Genes (189): ADSL, AGR2, ANP32B, APRT, ATP5MC1, ATP5MC2, ATP5MC3, ATP5PO, BEX2, BTF3, BZW2, CHCHD10, CMSS1, COMMD6, COX4I1, COX7A2L, COX7C, COXFA4, CYC1, CYCS, DDIT4, DDT, DESI1, DMKN, EEF1A1, EEF1B2, EEF1D, EEF1G, EEF2, EIF1, EIF3D, EIF3E, EIF3H, EIF3K, EIF3L, EIF4EBP1, ESD, ETHE1, EXOSC5, EXOSC8, FABP5, FAU, FBL, FKBP11, GAPDH, GCSH, GTF3A, HINT1, HSPD1, IMPDH2, LARS1, LDHB, LGALS4, LSM7, MDH2, ME1, MGST1, MLEC, MRPL11, MT-CO3, NACA, NAP1L1, NDUFA11, NDUFAB1, NIFK, NME1, NME2, NPM1, NSA2, NUCLEOLIN, ODC1, PA2G4, PDAP1, PDCD5, PEBP1, PHLDB2, PNPLA4, POLR1F, PPARG, PPIA, PSMA7, PYCR1, RACK1, RAN, RANBP1, RBM3, RPL10, RPL10A, RPL11, RPL12, RPL13, RPL13A, RPL14, RPL15, RPL17, RPL18, RPL18A, RPL19, RPL21, RPL22, RPL23, RPL23A, RPL24, RPL26, RPL27, RPL27A, RPL28, RPL29, RPL3, RPL30, RPL31, RPL32, RPL34, RPL35, RPL35A, RPL36, RPL36A, RPL37, RPL37A, RPL38, RPL39, RPL4, RPL41, RPL5, RPL6, RPL7, RPL7A, RPL8, RPL9, RPLP0, RPLP1, RPLP2, RPS10, RPS11, RPS12, RPS13, RPS14, RPS15, RPS15A, RPS16, RPS17, RPS18, RPS19, RPS2, RPS20, RPS21, RPS23, RPS24, RPS25, RPS26, RPS27, RPS27A, RPS28, RPS29, RPS3, RPS3A, RPS4X, RPS4Y1, RPS5, RPS6, RPS7, RPS8, RPS9, RPSA, RSL1D1, RSL24D1, S100P, SET, SLC25A6, SLIRP, SNRPD2, SNU13, SSB, ST13, STRAP, SUCLG1, TMEM97, TOMM20, TOMM22, TOMM7, TPT1, TRAPPC6A, TST, UBA52, UQCR10, UQCRH, UXT, YBX1, ZC3H8
Column: 13046_2026_3668_MOESM1_ESM.xlsx-SData_1-Unnamed_33

Genes (191): ADISSP, AHCY, ALKBH7, APEX1, AQP5, ATF7IP2, ATP5F1D, ATP5MC2, ATP5MC3, BBLN, BPIFB1, BTF3, C2CD4B, CCNB1IP1, CCT3, CD44, CEBPD, CFAP68, CHCHD10, CLDN10, CLNS1A, CLTA, COMMD6, COX4I1, COX5A, CPVL, CRACR2B, CUTA, CXCL2, CYC1, DMBT1, DMKN, EBPL, EDN1, EEF1A1, EEF1B2, EEF1D, EEF1G, EEF2, EIF3E, EIF3F, EIF3G, EIF3H, EIF3K, EIF3L, EIF4A1, ETHE1, F12, FAU, GAPDH, GFUS, GSTO2, GSTP1, HIGD2A, HINT1, HNMT, HSPE1, IER3, IFITM1, IFITM2, IFITM3, IMPDH2, ITPA, KRTCAP3, LDHB, LY6E, MARCKSL1, MMP7, MPST, MRPL12, MRPL15, MRPS26, MSMB, MZT2A, MZT2B, NAA10, NACA, NDUFB11, NDUFB8, NDUFB9, NENF, NHP2, NME2, NNMT, NPM1, NSA2, PABPC1, PAFAH1B3, PCBD1, PDZK1IP1, PHB2, PLAAT4, POLR1D, PPA1, PPIA, PPP1R14B, PPP1R1B, RAB25, RACK1, RBIS, RGS10, RPL10, RPL10A, RPL11, RPL12, RPL13, RPL14, RPL15, RPL17, RPL18, RPL18A, RPL19, RPL21, RPL22, RPL22L1, RPL23A, RPL24, RPL26, RPL27, RPL28, RPL29, RPL3, RPL30, RPL31, RPL32, RPL34, RPL35, RPL35A, RPL36, RPL36A, RPL37, RPL37A, RPL39, RPL4, RPL41, RPL5, RPL6, RPL7, RPL7A, RPL8, RPL9, RPLP0, RPLP1, RPLP2, RPS10, RPS12, RPS13, RPS14, RPS15, RPS15A, RPS16, RPS18, RPS19, RPS2, RPS21, RPS23, RPS24, RPS25, RPS26, RPS27, RPS27A, RPS28, RPS29, RPS3, RPS3A, RPS4X, RPS5, RPS6, RPS7, RPS8, RPS9, RPSA, SLC25A3, SLC25A5, SLC25A6, SNRPD2, SNU13, TATDN1, TESC, TIMM13, TKT, TMEM205, TMEM256, TMEM37, TOMM7, TRAPPC6A, TST, UBA52, UBXN1, UQCRB, UQCRH
Column: 13046_2026_3668_MOESM1_ESM.xlsx-SData_1-Unnamed_34

Genes (188): ACTG1, ADISSP, ADSL, AHCY, ALKBH7, APEX1, APOC1, APRT, ATP5F1D, ATP5MC2, BTF3, BZW2, C1QBP, C2CD4B, CA8, CAMLG, CCDC85B, CCNB1IP1, CCT3, CD302, CFAP68, CIRBP, COMMD6, COX4I1, COX5A, DMKN, DNPH1, EBPL, EDN1, EEF1A1, EEF1B2, EEF1D, EEF1G, EEF2, EIF1, EIF3D, EIF3E, EIF3F, EIF3G, EIF3H, EIF3K, EIF3L, EIF3M, EIF4A1, ESD, ETHE1, FABP5, FABP6, FAU, FBL, FKBP11, GAPDH, H2AC25, HIGD2A, HINT1, HSPD1, IER3, IGBP1, IL18, IMPDH2, LDHB, LGR5, LMCD1, LPAR6, MPST, MRPS24, MYC, MZT2A, MZT2B, NACA, NFU1, NIFK, NME1, NME2, NME4, NOB1, NPM1, NT5C3B, PABPC1, PAFAH1B3, PARVB, PCBD1, PDCD5, PGC, PHB2, POLR1D, PPA1, PPIA, PQBP1, PTRHD1, RACK1, RAN, RBIS, RGS10, RNF186, RPL10, RPL10A, RPL11, RPL12, RPL13, RPL14, RPL15, RPL17, RPL18, RPL18A, RPL19, RPL21, RPL22, RPL23A, RPL24, RPL26, RPL27, RPL28, RPL29, RPL3, RPL30, RPL31, RPL32, RPL34, RPL35, RPL35A, RPL36, RPL36A, RPL37, RPL37A, RPL39, RPL4, RPL41, RPL5, RPL6, RPL7, RPL7A, RPL8, RPL9, RPLP0, RPLP1, RPLP2, RPS10, RPS12, RPS13, RPS14, RPS15, RPS15A, RPS16, RPS17, RPS18, RPS19, RPS2, RPS21, RPS23, RPS24, RPS25, RPS26, RPS27, RPS27A, RPS28, RPS29, RPS3, RPS3A, RPS4X, RPS5, RPS6, RPS7, RPS8, RPS9, RPSA, RSL1D1, RSL24D1, SLC25A3, SLC25A5, SLC25A6, SLC39A4, SNRPD2, SOD3, SSR2, TAF1D, TATDN1, TESC, TGFBI, TIMM13, TKT, TPM2, TPT1, UBA52, UQCRB, UQCRH, VDAC2, ZC3H8
Column: 13046_2026_3668_MOESM1_ESM.xlsx-SData_1-Unnamed_35

Genes (180): ARL4D, ARMC3, ASCL2, ATP5MC2, ATP5MG, BBLN, BEX4, BRK1, BTBD16, BTF3, CA11, CAPSL, CCDC88B, CD74, CENPN, CFAP300, CFAP90, CGNL1, CHLSN, CIMAP3, CLDN10, CLNS1A, CMTM7, COA4, COMMD6, COX6B2, COX7C, COX8A, CSTA, CSTB, CT83, EBPL, EEF1A1, EEF1B2, EEF1D, EEF1G, EIF1, EIF3K, ETHE1, FABP5, FABP6, FADS1, FAU, FBLN1, FLYWCH2, FTH1, FTL, GMFG, GPX2, HINT1, HLA-DMB, HLA-DRB1, HMGN2, HOXB2, IDNK, KRABD3, KRT10, KRT23, LSM5, LXN, LY6D, MDK, MGP, MIA, MICOS10, MORN5, MRPL57, MRPS24, MUC5AC, NACA, NAGS, NHP2, NME2, NMU, NOP53, NTSR1, NUP210, OGFOD3, P4HTM, PIERCE1, POLR1D, PPIA, RAB34, RACK1, RANGRF, RARRES1, RGL2, RGS10, RPL10, RPL10A, RPL11, RPL12, RPL13, RPL14, RPL15, RPL17, RPL18, RPL18A, RPL19, RPL21, RPL22, RPL23A, RPL24, RPL26, RPL27, RPL28, RPL29, RPL3, RPL30, RPL32, RPL34, RPL35, RPL35A, RPL36, RPL36A, RPL36AL, RPL39, RPL4, RPL41, RPL5, RPL6, RPL7A, RPL8, RPL9, RPLP1, RPS10, RPS12, RPS13, RPS14, RPS15, RPS15A, RPS18, RPS19, RPS2, RPS21, RPS23, RPS24, RPS25, RPS26, RPS27, RPS27A, RPS28, RPS3, RPS3A, RPS4X, RPS5, RPS6, RPS7, RPS8, RPS9, RPSA, S100A4, S100A6, SEC61G, SIVA1, SLC16A5, SLC25A6, SLCO1B3, SLFN13, SLPI, SPINK4, SPMIP6, SYT8, TAF9, TBCA, TMA7, TMBIM4, TMEM116, TMEM238, TMEM98, TWIST1, TXN, UBE2S, UPK3B, UQCRH, WFDC2, ZNF446, ZNF45, ZNF783, ZSCAN20
Column: 13046_2026_3668_MOESM1_ESM.xlsx-SData_1-Unnamed_36

Paper: PMC12998334 (part 2 of 6)
